Paper: PMC7268721
Source: Rummagene, which extracts columns of genes from supplementary tables. Genes are given as human symbols even where the study used another organism, and not in the table's order.

Column: 13148_2020_871_MOESM1_ESM.xlsx-Sheet1-UCSC_REFGENE_NAME
Caption: non-DR group (P > 0.05). Furthermore, among 290 DMSs, methylation levels were decreased at **1**  Additional file 1:. Supplement 1
Genes (102): AACS, ADAMTS2, ADRA1B, ADRA2C, APCDD1L, ASCC3, ATP10D, ATP8A2, BMP6, CATIP, CCDC86, CCN1, CCNY, CFAP73, CHAF1B, CHD6, CIMAP1D, CNTN4, COQ3, CRAMP1, CYP4F22, D2HGDH, DIPK1B, DNAAF5, DSCAML1, DYNLL1, EIF2S2, EP300, ESRRB, FBLN1, FGF18, FLG2, FOXK1, FOXK2, FOXN1, FZD2, GALNS, GIMAP1, GIMAP4, GSG1L, HAPLN4, HIVEP2, HLA-B, HLA-DQA1, HOXB7, HS3ST6, ITGA1, KCNJ6, KHDC1, KRTAP5-7, LHFPL6, MAGI2, MDFI, MDGA1, MICB, MRPL1, MRPL20, MTARC2, NXNL2, OR2A5, OTP, PARP11, PFKP, PGBD5, PLCD1, PLEKHA6, PMF1, POU4F3, PRKCE, PTPRE, RAB1B, RASA3, RBFOX3, RGS18, RIMBP2, RRH, S100A14, SAMSN1, SENP5, SKI, SLC6A18, SLC7A5, SOCS6, SPTBN5, SRSF9, STT3A, SYT8, TAFA2, TAFA5, TAMALIN, TCERG1L, TCF7L1, TMCO4, TPP2, TSBP1, TSPAN18, TTC9, WBP2, WNT7B, ZBTB46, ZNF578, ZZEF1
